Paper: PMC8710082 (part 4 of 5)
Source: Rummagene, which extracts columns of genes from supplementary tables. Genes are given as human symbols even where the study used another organism, and not in the table's order.

Column: NIHMS1753345-supplement-MMC4.xlsx-Table_S5-Unnamed_1
Caption: 3. We presented the significant DMPs ranked by p-value with their annotated genes in **Tables S2**
Genes (2039): MAP2K3, EFNA2, CACNA1C, HDAC1, SNRK, SCARB1, SRGAP1, P2RY1, EMSY, RTP2, DNAH1, POLH, LSM5, TOM1, KNDC1, CAMK2B, PAG1, ARFGAP1, NDUFA6, CDK17, OR10T2, PAK6, JDP2, DDX17, TBX1, BACH1, MSH5, FGD4, ADGRG7, CCDC167, MAS1L, ZCCHC24, DNMT3A, MAP1S, GDF6, ZMYND15, ZFYVE28, LOX, MARCKSL1, LMNTD2, SPRING1, HAPSTR1, TAC4, OR1B1, MACROD1, SELENOI, GM2A, C8orf74, MITF, GAL3ST3, EIF4A3, HAPLN2, LMBR1, CFAP46, POLR1B, APOL1, EEPD1, RAD9A, BICRAL, SUSD6, MIXL1, SCUBE1, MMP7, PIWIL2, TIGIT, CDH13, INTS1, TRIM14, NLRP11, TNFRSF10B, ARHGAP9, PLEKHM3, RCHY1, LYPD3, LIPF, KRTDAP, DCBLD2, LPCAT1, HMGA2, LGALS8, MAPK8IP3, CPSF1, C10orf105, SRPK2, HDLBP, ZNF350, HBM, SCRG1, CTTNBP2NL, GALK2, CELF3, PSKH2, CCDC154, NME1, DCPS, KDM4A, GBF1, ERBB2, F2R, PARD3, ANKFY1, TIAL1, ACAA2, ATP11B, EGLN2, SOX5, IGFL2, MBNL2, TELO2, EXOC2, FNDC3B, CTH, RIOK1, BCL11A, DDTL, SLC16A10, GPC2, ZFAT, MYO9A, CLCN3, TUBA1B, CHFR, TNF, NAB1, ZBED8, DSCAML1, RASSF2, KCNK10, CDC14A, STUB1, CLMN, SHANK2, TEAD1, ANAPC2, DIRAS1, TBC1D2B, STAT3, MRM3, ALDH3B1, PROM1, VSX2, INAVA, TSPAN11, QTGAL, RNF141, AGPAT4, OSGEPL1, TRIM27, ARF6, DAXX, ZC2HC1C, PROSER3, ETS2, BAD, VLDLR, GALNT10, FSCN1, NTRK3, NADSYN1, DTX1, ECT2L, TUT7, SLC2A5, GAREM1, ZNF671, TFAP2B, ARF3, RYR3, PRSS50, WFDC12, LIPA, KHSRP, C1QTNF6, RIIAD1, IYD, PTGER4, ZNF544, KDM2A, CLEC5A, ZBTB16, XIRP1, SLC44A3, FOXC2, DGKD, RIC1, GABBR1, CCDC57, FIBCD1, ARGLU1, ZNF652, ABR, ANKRD7, CRPPA, GPT, WDCP, ZNF283, CD247, TCN2, HACE1, MAP4K4, TNFSF8, SERTAD1, PEAK1, CELSR3, IVNS1ABP, WNT3, SGTB, CLEC1A, MTFR2, KCND3, PITX2, PDGFRA, HTT, SYT2, PLAAT5, SH3RF1, CYTH1, TUBGCP5, AUTS2, CRIM1, CCNDBP1, NAV2, GNA15, FAM13A, KCNS3, EHMT2, SYT15, NTN1, TLE5, HOXB3, PAQR8, MPP2, MAF, RPS6KB1, CCDC89, CMTM2, SLC39A10, RELA, SLC10A4, NR2E1, AMBRA1, ANXA11, VARS1, CIMIP4, CCDC80, ADAMDEC1, CDK18, SH3GL2, TMIGD2, ATP2C2, CHCHD3, GUCY1B1, VPS9D1, GBE1, TFDP1, TGFB1, KRCC1, CARS2, ZC3H18, RIMS1, MAD1L1, TLR1, ZNF326, GJA3, EFCAB11, HOXB8, RBMS3, AGAP1, HIVEP1, ADAMTSL5, TENM4, MIS18BP1, HS3ST3B1, ARL11, HIPK2, ESYT1, CAPN12, SMPDL3A, LAMA3, MBP, FOXP1, GPC1, TSSC4, C1orf21, VAMP3, FERMT2, ARHGAP10, CENPN, SERPINE2, DPRX, CEP170B, ETNK1, SLC8A2, SF1, COPS3, CNNM2, TRPM1, ALDH1L2, BTBD8, DHX16, STOX2, VNN1, PNRC1, SPSB1, SMYD2, CARD9, RPL11, SLC9A1, BAG2, ATP6V1C1, ATPSCKMT, STK31, DHX29, PIGK, PEX14, BNIP5, IGFL1, FGF23, CWF19L2, TCF15, SLC33A2, AGBL4, PPM1G, CADPS2, NKX6-3, SLFN14, PTPRM, ZNF419, UNC79, ARF5, RTKN, CES2, UPK1A, ZNF776, PRSS16, AHNAK2, VGLL4, GGT7, PRAMEF12, RASSF8, GSDMB, ZNF709, ZNF841, MAGI1, DICER1, MLXIP, NSUN3, PTPRN, KLHL26, PNMA2, SCNN1A, ITPRIP, ARB2A, MYH10, RNF150, RBP1, ICA1, FEZF2, SNX18, UBR5, TSLP, WNT8A, TRMT1L, ARHGEF18, SPIDR, QTMAN, UGT1A10, WFIKKN2, SVIL, HOMER1, PDHA2, TRAPPC6A, USPL1, LYPD6, BTF3, RHBDL3, SNX21, HSF1, PYROXD2, JOSD1, IFNAR2, COL26A1, MEGF6, TG, C1QTNF3, ESRP1, SNX3, KCNN1, CACNB2, BRCA2, OXCT1, KAZALD1, C1QTNF5, ZFAND2B, ADAM17, LYSMD4, WNT5B, CLEC4A, DNM1, YWHAH, MYT1L, PGLYRP4, ABLIM2, VMO1, TSPAN9, LYSMD2, RIPK2, REST, SCAPER, DDR2, ANKRD30B, KDM2B, MACROD2, CRACD, ATF7IP, CHD8, SLC6A20, MT1X, OGDHL, PCCA, TTC39C, SNX11, B3GAT1, SKI, SELENOS, LMO1, TBC1D14, C6orf136, SIGLEC7, EREG, SKIC2, PTAFR, GRID1, ERH, ZFR2, RFTN2, CNOT12, TAF8, LAMB2, BLZF1, MPST, LY6G6F, RUSC1, CBFA2T3, CLPB, RHCG, FMNL2, FAT3, PDE4A, DIP2C, STRADB, TRABD, PUF60, MYCN, ATP5PD, CATSPERZ, SRMS, BMP3, KIF26A, CYP2B6, MXD3, PRDM1, D2HGDH, PARD6A, HDHD2, CCDC39, COPG2, TAF1L, PRICKLE4, TBXA2R, HIPK4, COX7B2, MAGEL2, UVSSA, EGR1, ACTR1B, PTH1R, PANX2, MCM10, SLC19A1, ZNF627, ATF6, CACNB4, SASH1, GLDN, PPA2, ORAI1, RABGAP1L, NCOA4, MNT, MAD2L2, C1orf146, MYLK2, CYP1B1, JAML, AMER3, TMEM225, TSNARE1, MCF2L, CLN3, HAAO, SMARCA4, ARSG, PCDHGB5, ITGB4, GOLGA3, AHNAK, TRERF1, WDR86, UBE4B, UST, CCDC185, AGMAT, LRPAP1, PLAU, ARHGEF1, LMX1A, NELL2, PML, KDF1, CIAO1, AHDC1, ADGRV1, PBX2, SMG6, MAPT, ATP5F1C, COL11A2, NKAIN4, SLC13A2, SOX15, MED20, MAST1, PKN2, ATP5F1B, RAD51B, ZFP90, GDAP2, DDX21, GFI1, NAGS, SLCO3A1, DLX5, DPH5, RBM17, KCNS1, SPTLC1, LAMP1, FER1L6, TAB2, STT3A, TP53I13, METTL16, LBX2, PRR5L, PLEKHA2, SNTB1, TMEM101, HMBOX1, CTDSP2, TIMP2, OR5V1, TMED7-TICAM2, ISOC1, BAZ1A, ABHD11, LRRC71, ARHGAP29, GATA3, ARRDC2, PANK4, PKP3, PEX12, AP2M1, CDC42EP1, HYAL2, CCR9, AUH, GSK3A, SLC2A7, MORC1, PLIN5, SPATA4, ILDR1, ANK3, RAPSN, COL4A1, PARP12, SLC39A2, CFAP418, NPTN, DIAPH3, CNIH4, SPOP, LYPLA2, PRKCA, ACHE, ADCK5, BCL6B, POU6F1, AOC2, PSMA1, CHD2, EYA4, ACSF3, KDM3B, BCLAF1, CYB5R5, ELL3, TRAM1, C6orf47, ETNK2, TNXB, RASGRF1, OR6N1, TMEM119, KCNH2, PPP1R9B, PLCXD2, FBXW8, ARHGDIG, CAV2, MVB12A, TWSG1, SNX1, ASPDH, GLIS3, CHIC2, GP5, ZNF646, LHFPL4, MCMDC2, DVL1, SLC6A19, MPV17L2, NEIL2, STX2, DCAF4, PAOX, PYCR1, DLX4, KRT1, SMARCAL1, FZD2, USP8, ELAC1, PCBD1, PLXNB2, TRIM2, ZNF311, FBXO31, FOXN2, GHRH, CERKL, IVD, OTUD7A, TTYH2, PDCL2, ZNF451, TSPO2, NHLRC2, DOT1L, OSBPL11, SKA2, IGSF21, FER, RPS6KC1, RAB11FIP1, TECPR1, C20orf96, SRBD1, FNDC3A, ADARB2, SYNGAP1, ASB18, AFG2A, JAKMIP3, ARHGAP22, PISD, RAB27A, IL17REL, CNN2, WDR19, PSTPIP1, SPINT3, LHX2, BBS10, PAMR1, ATG101, MGAT4C, KCNE3, ESS2, PTDSS1, PRKAG2, ZNF33A, ADISSP, CPT1A, NFIC, ANGPT1, SPI1, TPD52L2, SOCS7, VPS11, NECAB1, FAM111A, MEAK7, RPL34, C12orf75, VWA5B2, FCHO2, DBX2, CYB5R1, PLCB4, ARHGAP26, POGLUT1, ADH6, FOXP4, CADM1, PCGF3, DBX1, ZWINT, TBX19, SETD7, KCNC4, ZNF302, MCEMP1, AAK1, C8orf33, ACTL6A, KRT73, UTRN, DDHD1, TRAPPC9, LCN15, ATP10A, TUBA8, RCBTB2, COLGALT2, SEZ6, MAP9, MGMT, GALNT9, PPP1R3C, TMEM126B, STAM2, AXIN1, CDK14, IL7R, HYAL3, NREP, ZNF444, NID1, GABBR2, TSHR, TCF7, DCAF5, FGR, DMRTA2, CRYM, PAPSS2, BORCS6, LARP1, ZEB1, GPX7, TCTA, LRRK1, FRMD1, NPR3, SCAF1, R3HCC1, SERPINF1, MROH9, NABP1, TERT, HMMR, GCAT, EMILIN2, CD46, TKT, SH3BP5L, IQSEC1, HCN1, SLX9, TJP2, SKIDA1, CMSS1, ORAI3, PRSS53, ATR, CPNE1, TBX5, PTRHD1, TMEM121B, SYNE1, PODNL1, ARFGEF3, RCOR3, ASS1, INTS11, TDG, CCDC15, CDC14C, ATG16L1, KIRREL1, NAGPA, RGS5, CDS2, ZNF598, TMEM154, POU6F2, PTPRZ1, ZFHX3, LGI3, TMEM81, HADHA, VPS13B, ALX3, SARAF, ATXN1, CTBP1, BTBD3, COL15A1, GARIN5A, GEMIN7, ZBTB8B, CDH23, CNTN5, IGFBP5, PTPRCAP, GCH1, LRRC47, CCR5, REG1B, C1QC, PKNOX1, GALNT5, ADCYAP1R1, SMIM12, HDAC10, TMEM86A, YAP1, COL9A3, CSGALNACT1, DCAF7, BDH1, ZNF415, NFKB2, ZNF572, ADPRH, CAPN3, UTS2R, SYN3, HAUS3, NAF1, DUSP16, GZMM, RBM4, HPCAL1, ALDOA, CACNA1H, LTB, PRKCG, ANKRD11, LRMDA, SIRAL2, ASAP2, WIPI2, TIMM50, ROBO2, PAX6, RAPGEF2, TSPYL4, GRIK3, DDX54, EHMT1, MTNAP1, CCSAP, TEFM, GPR37, VPS41, UBXN2B, CCDC170, EFR3B, H4C2, ADGRD1, CTBP2, TNS3, RORA, HSPA4, APOL6, EGFL7, UBP1, PDZRN3, ITPR2, RBFOX1, PRDM5, PCDHA7, AREL1, KLF16, FOXO1, CACNA2D3, GSDME, SYNE2, TRAM2, GOLGA7, REXO1, RNF149, CLRN2, AOX1, PLEKHF2, FSTL4, ATAT1, ZNF132, IFNGR1, MRPL43, ANK1, WASHC2C, RBM4B, SNRPA1, HECTD3, GET3, MPG, NELFE, AMPD1, PLEKHA6, RXRB, MPZL1, ZNF195, DAPL1, PCDH17, ATG4D, GNL3, FLRT1, SGIP1, ZNF516, PTGR3, PRKN, ATXN7L1, CHTF8, WWOX, DENND2B, REL, ZNF71, PLAAT2, EBF1, NPY1R, MYO1D, SLC24A3, STK39, AFG2B, AKIRIN2, DYNC1I1, TPO, IBTK, C3orf70, ATP2C1, MICU2, AKAP9, RPRD2, PCDHB4, TBC1D2, ADAM8, HMHB1, ADAMTS6, CDC42, GALNT7, CDC42EP5, CSNK1E, FUT4, MAP3K9, CDKAL1, PSD3, ZNF70, ICA1L, DST, SUFU, BANP, PLPP1, BCAS1, KLHDC8A, TUBB, GPX2, ZAR1L, PAX5, LNPEP, RHOT2, SLC8A1, NUDCD2, CGREF1, ABCF3, ECE2, DAO, PMS1, REEP3, TRPM2, POLE, CAPN1, NFAT5, NUFIP1, AXDND1, UBR4, RUNX2, FBXL17, SSH1, SYNJ2, BCL11B, BCAT1, FBLN2, SQOR, MIMS2, HMGN2, BMPR1A, RAC1, SIPA1L1, KCNG1, IL22, LOXHD1, CREB5, EBF3, GNPNAT1, DNMT3B, CNNM4, PAIP2, ZFAND6, PDIK1L, IL21R, CDK15, TEX55, ZNF862, SUGT1, ADGRA1, ANKH, EFNA1, KCTD10, MYOM2, DAZAP1, HSPB8, CCR4, LPL, PLCB1, PCNX4, DAW1, SEC16A, CTSG, CSNK1G1, PTPRG, ZNF664, NEK7, EXT1, DUOX2, LTO1, CCDC62, DPF3, CD33, TRIB1, ATP2B4, GRM4, SLC39A14, VPS37C, TBC1D5, GMPR, MECR, CLDND1, CARD11, PEX39, PCDHGA4, MYH14, COX8A, INCA1, ACTA1, HOXC4, TMEM59L, DZIP1, ZBTB18, CLDN18, PCSK5, SNCAIP, RGL2, FRK, SMTN, CTNNB1, TYMS, DLL3, SRSF4, ASPHD1, COL6A5, TPX2, DNAH3, MRPS18A, MKX, IGFL3, RAB11FIP3, MECOM, SP5, DPP6, U2SURP, ATP11A, CHMP4B, EYA3, TMEM245, ZIC4, ANKAR, KRT78, RASAL2, CLEC4C, FBN3, NOS1AP, C9orf57, LRRC41, PARG, ANKRD6, MYOF, PPIL1, FGF12, ASPSCR1, ARID1B, MAP4K5, RUNX3, RSRC1, MYOZ1, COX18, STK38L, ADAM22, DPPA4, TAL2, MFHAS1, SPRY1, HLA-F, GID4, UBR3, ASTN1, RHBDD3, C10orf90, SYTL3, PREX2, PIN1, FAXDC2, USP31, BANF2, RSBN1, DNAH2, PRAC1, PBX1, LMF1, REEP6, USP50, SLC11A1, NRXN2, MSRB3, TNFRSF10D, LRP3, PRPH2, GALNT4, FRMD6, RCBTB1, INAFM1, GSE1, CHRM5, LEMD2, HUS1B, RDH12, PRLR, CASP7, CDKL4, SMUG1, TAFA3, ETFB, RAX, ILRUN, ZNF804B, LMO7, BRD8, SCAND3, NRXN3, C4orf51, GABRA5, CXXC4, MED15, NDUFV3, ZNF354A, BTAF1, PDXDC1, TRIM56, CTSS, AMY2B, TAOK2, PLA2G2F, LUC7L2, KIFC3, MTFR1L, RASL11A, FAAP100, USO1, ATF6B, MAN2A1, ZNF12, SCFD2, NKD2, ABO, FAM110D, ARSB, IGFBP3, PLAUR, TANC1, FGFRL1, VASH1, RAPGEF4, LRRC8E, PRUNE2, STPG4, PRH2, PTPN13, ST7, PPM1E, NEDD4L, DUOXA2, MEOX2, ENOX1, KIAA0930, DOCK9, EZR, HDGF, MYH3, OR5H6, CAPN15, SERPINA6, LINGO1, C1orf94, MINK1, ABCA13, RUNX1, ZNF491, SMAP1, HNRNPUL1, EMILIN1, MZF1, SRCIN1, RCN3, RAPGEF3, HIC2, QRFPR, THRA, FARS2, CDHR4, KERA, STRIP1, LCORL, MYO6, TXK, PDXP, POLR2F, CCDC88A, KCNAB3, IL4, NT5DC1, UNC119B, SLC23A1, TRIM62, FAM78A, MXRA7, NXN, MBTPS1, XYLT1, SMYD3, CCDC175, DCSTAMP, CAPZA2, TMEM120A, TCHP, DCLRE1B, FRAT1, GRK6, LEP, TXNDC16, SH3PXD2B, PRKCZ, LMO3, CCAR2, ZNF622, CYTH3, ZFP1, LRP5, PRRT4, DRC9, EP400, NPAS3, CYFIP2, GPAM, SH3BP4, BLM, ETV6, SLC45A2, LTBP1, GALNT2, NECAB2, SLC25A1, AIF1, DSPP, CCNJ, ESR2, ZNF777, TMTC2, PPP2R2B, CDKN1A, SNX8, FOXN3, PCID2, LACC1, SACK1F, RIPK3, DNAJC6, NOL10, GIGYF2, CDC37, FAM20C, RSAD1, ACYP1, SUGCT, TRRAP, NAGK, CLPX, SELENOP, LBX1, PON2, IL20, SMAD3, FAM13B, GBA1, RAB8B, PALM2AKAP2, LGI1, PNPLA5, FGF19, ATP6V0A1, ADA2, CLIC5, DNAI3, BNC2, FOXL1, TOM1L1, HEATR4, EIF3M, DAZL, CAD, GPR68, PDZD8, JAM2, CMTM5, DNAJC10, SCG5, BAIAP2L1, NSMCE2, ZNF574, SLCO4A1, MRPS28, BAP1, MSI2, URB1, WIPF2, HNF1B, PLA2G4D, SECISBP2, FNBP1L, KCNK4, DNAJC14, PDE7B, KCNMA1, DDIT3, BACE2, IFT140, SLC9D1, SNU13, RP1L1, ELF2, NLRC3, ZC3H12C, LOXL3, SCCPDH, TRIM29, ITPKB, MCF2L2, RSPH4A, TMEM217, CLCA1, CD19, SRRM3, ASRGL1, THSD4, CAMTA1, GNAI3, KCNH7, IFTAP, PDIA5, MRGBP, MOV10, SERINC4, NT5C1B, AMER2, GDF7, LYNX1, TIAM1, CYB5A, PRDX5, TMEM132C, RADIL, TSBP1, PCDH20, RPS12, ADRA1B, PDS5B, IFITM1, DACT2, GCSAML, WDR73, CASP12, POLQ, BMPER, RLIG1, DAPK2, MORN1, LATS1, NPHP4, TCF12, NGEF, CEP295, PTPN18, TEX101, ADORA1, NPLOC4, NFXL1, CAPG, MACF1, TCOF1, WDR36, TOLLIP, PIGT, SLC4A3, PPP2R5A, PIGL, RBFOX3, R3HDM2, ATF2, H1-3, LRCH1, CFAP65, ZSCAN30, PCDHB1, FRS2, MADD, RPTOR, LDHB, GJA1, SHISA5, KLHL42, ANKS6, LUC7L3, LHPP, TBCD, TRAF3, PIF1, ZNF536, MED12L, DBNL, XKR4, WDFY4, SMARCD3, ATXN10, ADCK1, PTPRN2, HAGHL, HUS1, TMEM67, MTA1, RBKS, RAB40C, MAGOHB, ZNF282, ARSI, MPP7, DGKZ, PITRM1, UBE2I, CHSY1, MIB2, OTX1, SIPA1L3, ERG28, C1orf198, ADGRL2, ZNF200, CASP6, GRM3, MYO9B, TMEM181, FBH1, PTK2B, MTCL3, DMTF1, NCOR2, RWDD2B, RARA, CCDC68, PTPRF, SMURF2, SCLT1, URGCP, DDC, NNT, SCTR, IL2RB, FAM76B, CDYL, NR2C2AP, CCNE2, ADAM12, SERTAD3, PLD5, AFF3, BBS12, GTF2F2, ST14, ZNF79, TRIM26, GNAL, ADAMTS14, EXOSC4, SNAPC1, EGFL8, ACACB, SEMA7A, PCNX2, VPS35L, CGN, MDP1, WIPF3, RAPGEF1, SFSWAP, CYP11A1, TTC21A, MED24, GALNT18, LSMEM1, KRTAP11-1, SYCP2L, CEP41, CMKLR1, TIMM22, CDK3, BARX1, TMEM230, PUS1, MTBP, CALD1, ZDHHC13, FGF7, CUX1, DQX1, RNF216, KCNMB4, TM6SF2, CMIP, DPYSL5, CDH2, EPB41L1, KIAA0319L, ANKRD12, TGFB2, PDE6A, MACROH2A2, SH3RF3, FBXO5, NR2F6, ZNF844, CIB2, CDCA5, ALPL, GOT1, CFAP74, RNF26, JMY, SEMA5B, LRP8, MBOAT2, CYP26A1, CNTLN, LPAR5, NBN, MTUS1, EXOC4, KLF15, ZNF250, DDX55, NTM, MCRS1, B9D1, ZNF592, CTDP1, SLC25A3, SERPINE1, SELL, CRHR2, GNAS, CEP192, H2BC5, INHBC, ZNF660, GCSAM, P2RX3, SLFN13, B3GALT4, ZC3H12A, CAP1, MMAA, FANCI, EDNRB, ELK3, MED13L, ADAMTS9, CDHR2, ZNF470, ZNRF4, VSTM2A, CCDC150, FCGRT, SEMA4C, SAP30L, TMED6, GABPB2, TEDDM1, TRPM5, PRB1, LSM2, HES5, VENTX, PAFAH1B3, ZNF264, KIDINS220, PLEKHH3, ZER1, RHOV, CIART, SORL1, CD5L, SND1, ACSS3, AMPD2, XPNPEP1, BCAM, ATP4B, ESM1, P4HA2, PIEZO1, TAS1R2, NCCRP1, MTG1, SCG2, SETD9, ITIH5, DYNC2H1, SLC66A2, C11orf65, STAT5A, EXO1, PLEKHA1, LY6G5C, CD86, ERMAP, IFITM5, KIF20B, KHDRBS1, AOPEP, MMEL1, NECTIN4, GATA5, UMOD, ZDHHC14, ADAMTS2, HDAC7, DNAJC27, EVA1B, RASA2, PFDN5, OTOR, ZFYVE21, TXNRD1, HTR2B, LIN9, GRIN2D, SYNM, WDR89, ZNF528, USP42, OR11A1, HOXA13, IRX6, TMEM201, LFNG, NCOA6, SH2B1, ACSL1, PTPRJ, PIK3CD, TRADD, SLC1A3, RASA3, QRICH1, PALM3, GNPDA1, GLRX2, ODF4, TMEM209, COPG1, WNT9B, SLC35C1, GXYLT1, GLIS2, PSMB9, ACTN4, LARS2, CTTN, UNKL, FXYD6, CD82, SRPK1, KCNQ1, ZAP70, EPHX2, RTN4RL1, JPH4, ZNF605, CXCR4, F11R, EPHA3, RERE, SOCS6, KCTD1, ELP3, RAB29, HSPA14, CDR2, CSGALNACT2, PER1, AKAP19, CAND2, B4GALNT3, CDC34, OSTC, KIF17, MAPKAPK2, RRM2, TAP1, KIF25, CACNA1A, VEZF1, SLIT1, P2RX6, NFIA, PLCG2, NVL, CDADC1, EMP2, PFDN6, DDX24, RAD51AP2, MATK, MPZL2, ESPNL, VWA7, ZNF621, ABAT, MAP3K20, INPP5B, SRF, RNFT2, FAM50B, BTNL2, FGF10, ATOSA, C20orf173, AKAP5, ACIN1, C1R, PHC3, TIMM44, SATB1, NUDT17, CCDC7, PTPN9, EXOC3, SMOC2, PROCA1, COMT, CACNA1D, TCF4, PSD4, SLC24A4, ACOT7, KCNV2, PROP1, PCDH10, HLA-E, SLC67A1, CTC1, LRRC43, AGO2, ECI1, KIF3A, NF2, AATF, RPA1, DUSP14, ANKRD49, HOXD11, FOXK1, SPTB, MCOLN1, PTPRS, SFXN5, MOXD1, CLDN7, WIPF1, CCM2, SLC19A2, SFN, OXNAD1, SFRP1, SWSAP1, DNPEP, GNB5, KIF18B, PRR29, PLEKHG4B, PARN, CXCR5, CDIP1, OSBPL7, SYCN, SETD1B, AJUBA, DOCK7, ZZEF1, PHLDB2, USP2, TMEM74B, DAPP1, FERRY3, SH2D1B, GNMT, TMC8, PDPN, PARVG, IL1R2, WDTC1, SIRT2, NCALD, IQCE, DHRS13, CCDC136, PRDM16, EPHB1, WDR35, DPYSL3, ARRDC3, CLEC9A, HSPG2, RAD21, RPL28, GMPS, HOOK3, PRMT5, PAX7, ZNF74, COL8A1, NAA30, CUTA, P4HA1, CHST11, SLC6A15, DTX4, DDX52, BTC, ERI3, PRCC, MPV17L, EFNA5, GRM1, GATAD2A, ASH1L, KNL1, HDAC4, CASKIN1, WDR33, GSTM4, BRD1, ZNF593, CALHM4, BCL2, BAIAP2, CIRSR, PSPH, GNAI2, AP2B1, PPP2R3A, PRELID3A, NTRK2, CPT1C, TRARG1, LST1, FAM209B, STARD13, DNASE1L2, CARMIL2, MOBP, SDCCAG8, SGSM2, ATG16L2, GMPPA, LCP1, KDM5B, NTPCR, SLC26A4, MBTD1, SDC1, BBX, ZNRF1, ITGAE, CNR2, IGF1R, PIGS, DCN, ASXL3, SOX8, AMPH, BEND7, MLN, NHSL1, TTI2, PTPRD, ULK4, INIP, PSIP1, TNFRSF17, NEK11, PER3, IFI44L, STAB1, DNAJB12, C14orf132, MYO10, TFRC, ZNF641, MRPS6, RPP38, CYBRD1, NUBP1, INPP1, DNASE2, TPRN, DENND1C, LNPK, TYW1B, WDR82, BDNF, AKR1B10, ADAMTS17, PIK3R2, ATOH1, SMAD9, RASSF5, CD22, LIMS1, ZBTB38, CEP250, FAM221A, RBBP8, EFR3A, GPER1, BCKDHB, MGAT5, CD8A, EXOC6B, PPIL4, PPARGC1A, MLXIPL, SCHIP1, NFKBIL1, JAK2, SLC22A1, TMCC2, ARID5B, CSMD3, SNRPF, SLC9A3, SLITRK3, LMBR1L, ERBIN, HGFAC, TOP1MT, NAP1L5, JAZF1, PRL, SLC1A6, INPP5A, TULP4, NOD1, EIF1AD, ASAH1, CLC, NOS3, ATP1A1, PLEKHA7, TGFBR2, PLA2G2E, SMURF1, HERC6, ZBTB22, POMGNT2, AKR7A3, ARSK, PGAP6, KIAA1217, CRMP1, ARAP1, CELSR1, LMTK2, LCLAT1, SLC38A12, APOA5, CDH6, TMEM60, CDH11, VAC14, IPO9, GHR, GPBP1, SRGAP3, TREML2, TAFA5, FARP2

Column: NIHMS1753345-supplement-MMC4.xlsx-Table_S6-Unnamed_1
Caption: 3. We presented the significant DMPs ranked by p-value with their annotated genes in **Tables S2**
Genes (177): CUX2, SH3BP4, WNT3, FAM13A, IMP4, PARPBP, AP2A2, IMPACT, ATP5F1A, MAD1L1, PDPK1, CLPS, HGS, GSE1, KATNIP, ALX4, SYDE2, ADNP, HTR1A, SLC12A8, CAPS2, USH1C, PCYT2, UGT8, COL1A1, SNX33, ATP2C2, DDR1, UBE2C, ERBB4, TERT, CRTC1, BTBD17, KIF1B, ZNF821, KCNJ10, KCNK3, INPP5F, VAX2, PNPLA7, IL32, APOA5, EHMT2, NEU4, CDH4, RSPH14, ADCK1, XIRP1, COL11A2, ADGRA2, SPMAP2, GRIN2A, AGAP3, SPARC, GRHL3, EDNRB, PPIF, SLC2A7, GRM3, KRTAP15-1, SYNGR1, SLITRK5, TAAR2, PRX, ZNF467, CHRNA9, OR8D4, SLC35F3, LELP1, CLDN18, MEGF6, SLC5A5, GFAP, TSC2, SAE1, ARHGAP32, CLCN6, TBC1D9, THOP1, IL25, CREBL2, CCDC154, NLGN2, PC, PPARD, HIF3A, COL13A1, PDE6B, ATP6V1E2, F13B, AMDHD2, LRRK1, UCP3, SOX14, PSMD9, IDO2, TNNT3, KLHL30, PKP1, PIEZO1, KIF26A, TTLL2, CA6, ASIC2, SMPDL3A, HGFAC, KRT75, SLC6A7, NPAP1, ANTXR1, RPL18, EIF3G, ANKRD22, GPX3, DSG1, TSBP1, SPTBN1, DISP2, FLNC, ZNF621, DIXDC1, SHMT2, SHANK2, ENTREP2, ACSF2, STX17, SUFU, MYO16, NACA, NRF1, LYPD2, ASCL2, FES, PPFIA4, UBR4, LRRC4, TRIM11, ZNF266, BAHCC1, TRPM5, PLEC, FBN1, CYP19A1, KRTAP4-5, ZNF135, DOCK4, SOX5, PMEPA1, EPPK1, TNXB, FAM194C, EEFSEC, AQP9, NRGN, PTPRS, ADORA3, CHST2, TTYH2, INS, ACOXL, BCL2L2, NR1I2, SLC22A11, BCO1, HOXA5, SEMA3F, PCK1, IL17RE, MOSMO, PI3, FCRL5, CCDC175, KCNAB2, PRDM16, CLDN7, ATP4B, ARHGEF16

Column: NIHMS1753345-supplement-MMC4.xlsx-Table_S7-Unnamed_1
Caption: 3. We presented the significant DMPs ranked by p-value with their annotated genes in **Tables S2**
Genes (16): SYNGR3, TOM1L2, PIH1D1, GMDS, TRAPPC9, ARHGAP22, SYT1, PDZK1IP1, LRRC37A3, FYN, OR6B3, GJA5, MAP3K20, ELAVL4, DIRAS3, KERA

Column: NIHMS1753345-supplement-MMC4.xlsx-Table_S8-Unnamed_1
Caption: 3. We presented the significant DMPs ranked by p-value with their annotated genes in **Tables S2**
Genes (16): PCDHGA4, CCM2, PRMT8, TRAPPC9, THSD7B, LAMA5, PEG10, HM13, GNAS, PLD4, LRRC14B, TANC2, BICRAL, PC, TBX20, C1orf226

Column: NIHMS1753345-supplement-MMC4.xlsx-Table_S10-Unnamed_1
Caption: 3. We presented the significant DMPs ranked by p-value with their annotated genes in **Tables S2**
Genes (69): RAVER2, LZTS1, DRG1, OXA1L, NCAPG2, CPE, FIZ1, CNTN6, ENTPD1, PRKCE, PON1, SLIT3, TFCP2L1, AGRN, UBASH3B, ZDHHC17, PARVB, GAK, NPHP4, NDUFB8, NANOG, RIOK3, TNFRSF19, TAAR2, TREML2, HERC2, JAZF1, ZNF45, WDR20, LMTK2, HMG20A, CDR2L, TNFAIP3, SAMD12, ZFYVE21, LRRK1, ZNF496, ITGA7, MMP7, DPYS, THSD4, UBE2F, FBXL16, UNC5D, QSOX2, TRIM26, TMEM119, ITPKB, MYT1L, PPP1R11, WNT3A, RUNDC1, DLG2, MAP3K14, MCOLN2, TPPP, KRTAP27-1, ENTREP2, CUBN, ZFP82, EXT1, ERC2, OXCT1, ZNF382, CLIC5, ANKFY1, RUFY1, VAV3, CDC14C

Column: NIHMS1753345-supplement-MMC4.xlsx-Table_S11-Unnamed_1
Caption: 3. We presented the significant DMPs ranked by p-value with their annotated genes in **Tables S2**
Genes (24): MAGEL2, FAF2, NXN, SMIM12, SULF2, TNRC18, GNG2, ZNF382, CLNK, PCNT, NPHP4, GNAQ, TSNARE1, NCOA3, PCGF6, ZNF160, CLMN, ALDOA, FIZ1, PON1, CAMK1D, MED6, ZFAND6, PLEKHM2

Column: NIHMS1753345-supplement-MMC4.xlsx-Table_S12-Unnamed_1
Caption: 3. We presented the significant DMPs ranked by p-value with their annotated genes in **Tables S2**
Genes (13): PLCL2, ZCCHC24, GNAQ, ZNF382, CLMN, ALDOA, NPHP4, PRDM4, PON1, AGAP1, INHBA, SMIM12, EXT1

Column: NIHMS1753345-supplement-MMC4.xlsx-Table_S13-Unnamed_1
Caption: 3. We presented the significant DMPs ranked by p-value with their annotated genes in **Tables S2**
Genes (244): ZSCAN1, NEXN, ALCAM, KDF1, CLYBL, DNAJB8, CYTH3, ZNF511, ALMS1, RUSF1, TNKS2, KIAA0586, WWOX, TTC8, PLCH1, RFPL4B, SFMBT1, ETFA, NUDT16, ZBTB12, ZNF211, PROX1, PLA1A, APPL1, NRXN3, APLP2, VEPH1, ZNF451, ZNF500, TAS1R3, TCF7L1, ROCK1, LTAP1, PINX1, DPF3, SCAND3, HPSE2, ITGB8, SGCB, DENND4B, COL16A1, TRAPPC6A, SETD3, TBC1D2B, BSND, AKT3, SLC25A40, AKR7A3, KCNQ1, CEPT1, AP3S1, TM7SF2, RMI1, RSPH9, PTPRN2, CUX1, RAD50, CCR4, DIS3, OPCML, ELMOD3, ZC3H4, ARHGAP40, ARHGDIG, KNDC1, ARSG, YTHDC1, HLA-DQA2, KLF3, PPP1R14A, EPB41L5, BIRC7, RACGAP1, FNDC1, POLM, C2orf80, DOCK1, TBC1D8, TECPR2, ANTXR2, TES, ADGRA1, ZRANB3, WASF3, AKR7L, BAHCC1, NFATC3, CPZ, EHD1, IRS2, KCNC1, SYMPK, TMEM39A, ANK2, TMPRSS9, CAMTA1, DNMBP, RAP2A, COQ8A, PRKAR1B, TPO, BAG6, MAL2, PRSS21, HORMAD2, AJM1, IP6K1, ZNF831, HK1, GNAS, ESRRG, NDUFAF5, FLT4, TTC1, CDX1, COL11A2, ATP2A3, DHRS1, ANK1, UBAP2L, GTF2E2, TSKU, ZNF250, DHX15, TCP11L1, RPAP2, CUL4A, KCNIP2, SPIRE1, CFAP299, SLC1A5, KDM4B, IRAK3, NTM, UPF2, SERPINF2, FUBP1, SMARCC1, MYO1G, ADAMTS17, ANKS1B, HIVEP3, CHN2, ADCY9, DEFB135, CCNL1, FMNL2, ECE1, AGBL1, PPT2, TNFRSF4, ADAMTS18, TAF8, OCIAD1, FMN1, GARNL3, ZFAND2B, TXNRD3, SLC32A1, DUSP15, FN3KRP, DNAJB6, ALX1, HMG20A, ESR1, KCNJ16, DFFB, KCNJ1, PRDM16, RGS2, TACC1, RASA3, SLC60A1, PRR16, FOXK2, FEZF2, PBX2, MEP1B, ENTREP3, NHSL3, SDS, C8orf58, KLHDC2, CENPQ, DLGAP1, BFSP2, VPS26C, NISCH, ZNF471, SH3TC1, H2AC4, STK32A, DBNDD2, LMAN2, DOK3, SLC15A4, PPP1R11, ELP4, CR1L, TMEM144, TEX14, MSTN, NXPH1, CA13, ENHO, SLC35F6, NDUFA8, STK32C, VPS52, DALRD3, ZFP90, ORC1, SLC10A4, ACTL8, KCNJ2, CDC42BPA, C2CD5, LRP2, TTBK1, MZF1, TRIM10, TCF12, SERPINF1, JARID2, PACRG, MTX1, STATH, FTL, COXFA4, CTNNA2, POLR2L, TNFRSF1A, SYT8, TUBA1A, SLCO6A1, CUX2, IGSF9B, ZNF365, BANP, TMEM139, PDIK1L, LDB3, UBXN7, SRP9

Column: NIHMS1753345-supplement-MMC4.xlsx-Table_S14-Unnamed_1
Caption: 3. We presented the significant DMPs ranked by p-value with their annotated genes in **Tables S2**
Genes (189): EPHA4, NEUROD2, TBC1D16, SYTL1, DDX6, CUX1, ZBTB4, MSX1, SPHK2, SEC11A, CIB2, MDP1, ATM, LCE1E, DAB2IP, EEFSEC, AFDN, SLC22A23, NAA50, SF3B2, KCNH8, FSTL5, ARSB, EME2, ATP6V0A4, DROSHA, VASH2, ALKBH7, ZNF208, TLCD1, RPS21, ANKS4B, ATOSA, RICTOR, TNNI1, GPRC5B, HID1, DSTYK, SLC30A6, CARMIL2, RBPJL, BAG6, MAGI3, VDAC3, TRIP4, ABCC4, DENND4B, CERS4, SRCIN1, PTPRS, C6orf132, CLGN, SGCE, EHD4, LRRFIP1, CHRNA3, DCUN1D2, BCL2L1, NDUFC2, IGFBP3, EFNA5, PLEKHB1, MAP3K9, CPLX1, PLAAT5, MYF6, MICAL3, TMA16, MUS81, GRIN1, DPYSL2, PKN1, MRPL4, ZFR2, SMOC1, MAN2C1, SLC43A2, CCDC7, RNF207, PRDX3, IL20RB, UBXN11, TIAM1, YKT6, TRIM31, HMCN1, RORA, DHX58, SERTM1, PEDS1, TRAF3IP2, ZNF589, ILF3, SETD1B, ING5, FAAH, MAP2, SLC25A27, SORCS3, COXFA4L2, WHR1, LRRK1, RBBP9, TM9SF3, PCDHB5, C2CD5, HES3, PCDHGA4, SASH1, ATP13A1, CDC42BPA, ROBO4, SMG6, CDH12, ITM2B, POLD1, TTLL11, PRIMA1, OCA2, TMEM120A, AKTIP, REEP1, PYGO1, DHX16, MBLAC2, INS-IGF2, PTPRF, NOXO1, NOS1AP, ORC2, ARRDC2, KAZALD1, XTBD1, CCR4, SEMA6A, DENND3, FKBP10, PPP1R3E, SLC25A1, STK35, ARID1A, KIF3A, TGIF1, POLR2K, TMEM131L, PRSS36, METRNL, TLR5, VANGL1, C1QTNF6, KATNAL2, PNPLA7, TOMM7, ACVR1B, CTDSP1, TUBB, FOXP1, RUFY1, GPD2, INSL6, LAD1, VARS2, JDP2, WSB1, ALDH6A1, SUMO3, BMP2, CAST, PMP22, ANKFY1, LRRC34, TGFA, RIPK1, LSM5, PEX5, PAX6, CDK11B, RC3H2, KRT222, ADAM33, SCUBE2, CNNM2, SNED1, SPAG5, ACSF3, MPP4, MAPKAPK2, GALNT2, TRIM47
